Paper: PMC4484416
Gene lists read by software from the paper's tables and supplementary files (Rummagene). Names were converted to human gene symbols, whatever the organism studied; row order is not kept.

Column: oncotarget-06-10746.nxml--Gene_Symbol
Caption: human U2OS osteosarcoma-derived cell line was plated on an siRNA array designed to target 1**3**  Genes implicated in olaparib sensitivity by manual scoring of nuclear and mitotic defects2 of 4 (21)ANUBL1ARIH1AURKACBLCCCNFCDC20CDC27CUL1DDB1DDB2DHX9DPF2FBXW7PEX10PHF21APIAS4RNF17RNF4SKP1SPSB2UBQLN3
Genes (22): SPOPL, ASB5, CBLC, XIAP, CUL7, ITCH, UBE2C, USP38, UBR7, SMURF2, USP7, RNF168, RNF144A, RLIM, UBE2G2, ZBTB16, ATG4C, RNF2, MDM2, SOCS6, UBE2R2, BRCA1

Column: oncotarget-06-10746.nxml--Unnamed_1
Genes (14): RNF4, STAMBPL1, ATR, ZBTB3, RNF17, ASB6, ERLIN1, POLK, UBQLN1, ANAPC1, DHX9, SAXO6, UBE2H, ZNF395

Column: oncotarget-06-10746.nxml--Unnamed_2
Genes (21): FBXW7, DDB1, CCNF, DDB2, AURKA, ARIH1, CUL1, RNF17, RNF4, SPSB2, ZFAND4, DHX9, CDC20, PHF21A, PEX10, DPF2, CBLC, UBQLN3, CDC27, SKP1, PIAS4

Column: oncotarget-06-10746.nxml--Unnamed_3
Genes (32): PSMF1, RB1CC1, HLTF, NOSIP, PHF12, PHF21A, MARCHF10, LRPPRC, G2E3, POLI, PHF7, NSFL1C, KBTBD6, COP1, NSMCE2, PARD6B, OTUD5, OTUD7A, RNF139, RCBTB1, KALRN, NSD1, MKRN2, HGS, PSMA8, LNX2, KBTBD7, MARK2, RFPL2, HIC1, PSMA5, PYGO2

Column: oncotarget-06-10746.nxml--Unnamed_4
Genes (33): TREX2, RNF187, DCAF10, RWDD2A, XAF1, TOPBP1, RNF149, UBXN11, SENP8, SENP2, ZNFX1, SHPRH, WDR24, RNF19A, STUB1, TEX13A, TBK1, ZBTB17, TTC3, TMEM183A, SENP5, TRIM23, UBL3, SQSTM1, TRAF5, TRIM8, SMURF2, SUGT1, TRAF3, RNF182, USP45, UBL4B, TOM1
